Gene lists read by software from the paper's tables and supplementary files (Rummagene). Names were converted to human gene symbols, whatever the organism studied; row order is not kept.

Genes (7): CYP1A2, CYP2B6, CYP2C19, CYP2C8, CYP2C9, CYP2D6, CYP3A4
Column: CTS-16-987.pdf-3-Unnamed_1; CTS-16-987.pdf-5-Unnamed_0; CTS-16-987.nxml--CYP_isoform
Caption: of the results from all ABC and SLC transporters tested is shown in Table **9**  Summary of fb‐PMT interactions with ABC and SLC transportersP‐gpBCRPMATE1MATE2‐KOAT1OAT3OATP1B1OATP1B3OCT2

Genes (6): ABCG2, SLC22A8, SLC47A1, SLC47A2, SLCO1B1, SLCO1B3
Column: CTS-16-987.pdf-10-T_A_B_L_E_9_Summary_of_fb-PMT_interactions_with_ABC_and_SLC_transporters

Genes (5): ABCG2, SLC22A8, SLC47A1, SLCO1B1, SLCO1B3
Column: CTS-16-987.nxml--Transporter
Caption: of the results from all ABC and SLC transporters tested is shown in Table **9**  Summary of fb‐PMT interactions with ABC and SLC transportersP‐gpBCRPMATE1MATE2‐KOAT1OAT3OATP1B1OATP1B3OCT2

Paper: PMC10264962
